Paper: PMC13470067
Source: Rummagene, which extracts columns of genes from supplementary tables. Genes are given as human symbols even where the study used another organism, and not in the table's order.

Column: EPH-9999-0-s001.xlsx-Filtered_Correlations_2026-02-2-Cytokine; EPH-111-4705-s002.xlsx-Filtered_Correlations_2026-02-2-Cytokine
Genes (18): CALCA, IL17A, IL10, IL9, VEGFA, CCL5, IL4, IL2, CXCL10, IL15, IL7, IL13, IL3, LIF, CXCL9, IL6, CCL2, IL5
